Gene lists read by software from the paper's tables and supplementary files (Rummagene). Names were converted to human gene symbols, whatever the organism studied; row order is not kept.

Genes (11): AXL, BCAR1, BRK1, DOCK1, GAPDH, ITGAV, PIK3R1, PIK3R2, PRKD1, RHOA, VAV3
Column: mmc1.docx-0-Gene
Caption: Multimedia component 1

Paper: PMC8964818
